Paper: PMC11657096
Source: Rummagene, which extracts columns of genes from supplementary tables. Genes are given as human symbols even where the study used another organism, and not in the table's order.

Column: 13046_2024_3245_MOESM5_ESM.xlsx-macrophage_siganature_gene_sets-pro-inflammatory_signature
Genes (14): AREG CCL20 CCL3 CCL3L1 CCL4 CCL4L2 CXCL1 CXCL2 CXCL3 CXCL5 CXCL8 EREG HBEGF IL1B

Column: 13046_2024_3245_MOESM5_ESM.xlsx-macrophage_siganature_gene_sets-Tissue-resident_like
Genes (6): CD163 CD163L1 FOLR2 HES1 LYVE1 MRC1

Column: 13046_2024_3245_MOESM5_ESM.xlsx-macrophage_siganature_gene_sets-pro-angiogensis
Genes (6): ANG ANGPT1 CXCL8 SEMA4D TEK VEGFA

Column: 13046_2024_3245_MOESM5_ESM.xlsx-macrophage_siganature_gene_sets-Lipid_metabolism
Genes (10): ACP5 ALOX5AP CCL18 CTSB CTSD CTSL FABP4 FABP5 LPL TREM2

Column: 13046_2024_3245_MOESM5_ESM.xlsx-macrophage_siganature_gene_sets-Interferon_responsed_signature
Genes (14): CASP1 CASP4 CXCL10 CXCL11 CXCL9 GBP1 IFI44L IFIT1 IFIT2 IFIT3 IFITM1 IFITM3 ISG15 ISG20

Column: 13046_2024_3245_MOESM5_ESM.xlsx-macrophage_siganature_gene_sets-Immunosuppressive_function
Genes (8): CD274 CD40 CD80 CD86 ICOSLG IDO1 IL10 TGFB1

Column: 13046_2024_3245_MOESM5_ESM.xlsx-macrophage_siganature_gene_sets-Extracellular_matrix_remodelling
Genes (5): MMP12 MMP7 MMP9 SPARC SPP1

Column: 13046_2024_3245_MOESM5_ESM.xlsx-macrophage_siganature_gene_sets-cell_proliferation
Genes (59): ASPM AURKA BIRC5 BUB1 BUB1B CCNB1 CCNE1 CDK1 CENPE CENPF CENPK CENPN CENPU CENPW CKS1B DEK E2F1 FEN1 FOXM1 H1-4 H1-5 H2AC14 H2AZ1 H4C3 HMGB1 HMGB2 HMGN2 HMMR KIF11 KIF15 KIF22 KIF2C MCM2 MCM3 MCM4 MCM5 MCM6 MKI67 MYBL2 NUCB2 NUCKS1 NUF2 NUSAP1 PCLAF PCNA PLK1 RRM2 SMC2 SMC4 STMN1 TMPO TOP2A TUBA1A TUBA1B TUBB TYMS UBE2C UBE2T ZWINT

Column: 13046_2024_3245_MOESM6_ESM.xlsx-FOLR2_macrophage_EGCvsIIM-gene_id
Genes (614): ABCD4 ABHD2 ACADVL ACE ACLY ACP5 ACTN4 ADAMTSL4 ADAP2 ADH1C ADORA3 AGR2 AHNAK AHR AKR1B10 ALDH1A1 ALDH2 ALOX5 ALOX5AP ANKRD12 ANKRD36C ANP32A ANP32E ANPEP ANTXR1 ANTXR2 ANXA1 ANXA10 ANXA2 ANXA5 AOC1 API5 APOE ARCN1 ARFGAP2 ARHGAP26 ARHGAP4 ARHGEF12 ARL4C ARPC4 ARRB2 ARSD ASAP2 ASH1L ATF4 ATP5F1E ATP5MJ ATP6V1D ATP6V1F B2M BAG6 BAP1 BASP1 BLOC1S1 BMF BOLA3 BORCS7 BPIFB1 BPTF BRD4 BRD7 BRI3 BTBD1 BTG1 BUD31 C11orf24 C1GALT1 C1orf162 C2 C22orf39 C3 CA2 CADM1 CALU CAPG CAPN8 CAPNS1 CAST CBX4 CCDC152 CCL2 CCL3L1 CCL4 CCNYL1 CD14 CD163L1 CD28 CD300C CD36 CD37 CD38 CD44 CD59 CD68 CD69 CD72 CD74 CD81 CD83 CD9 CD93 CD99 CDC37 CEBPA CEBPD CEBPZ CENPC CFD CHD2 CHP1 CIRSR CISD3 CITED2 CLDN18 CLDN4 CLEC10A CLEC11A CLIC2 CLNS1A CMKLR1 CNOT3 CNOT7 CNOT8 COLEC12 COLGALT1 COX17 COXFA4 CPNE1 CSF2RB CSNK1D CSNK2A1 CSTA CTCF CTNNA1 CTSC CTSE CTSH CTSZ CTTNBP2 CWF19L2 CXCL12 CXCR4 CYB561A3 CYP1B1 CYSTM1 DAAM1 DDIT3 DDX3Y DDX46 DNAJB1 DNAJB2 DNAJC10 DNASE1L3 DPY30 DPYSL2 DRAP1 DST DSTN DUS1L DUSP1 DYNC1H1 DYRK1A ECH1 ECM1 EDEM1 EGFL7 EGR1 EGR2 EHD1 EIF1AX EIF2S2 EIF3B EIF4A2 EMB EMP3 ENG ENSA ERAP2 ERH EVI2A EVI2B F13A1 FABP5 FAM20A FAM3C FAM53B FAM89B FBXL5 FCER1G FCGBP FCGR2A FCGR2B FCGR3A FEZ2 FGD3 FGL2 FKBP4 FLNA FMN1 FOS FPR3 FTH1 FTL FUCA1 G6PD GABARAPL1 GABARAPL2 GADD45B GAST GBP4 GCNT1 GGTA1 GKN1 GKN2 GLB1 GMFG GMPPA GNAS GNB1 GNB4 GOLM1 GPRIN3 GPX3 GPX4 GRB2 GRINA GRIPAP1 GSTP1 GYPC H1-0 H1-4 H3-3B H4C3 HACD4 HAGH HBEGF HCST HEXB HIF1A HLA-A HLA-B HLA-C HLA-DMB HLA-DPA1 HLA-DPB1 HLA-DQA1 HLA-DQA2 HLA-DQB1 HLA-DQB2 HLA-DRB1 HLA-DRB5 HLA-F HNRNPD HNRNPH3 HNRNPUL1 HPSE HS2ST1 HSPA1A HSPA1B HSPA8 HUWE1 IER2 IER3 IER3IP1 IFI27 IFI6 IFNGR1 IGBP1 IGF2R IGSF21 IL18BP IL4R IRF7 ITGB1 ITGB7 ITM2B JAML JMJD1C JMJD8 JUN JUNB KAT6B KCNK6 KCTD12 KLF13 KLF2 KPNA6 KRT19 LACC1 LAPTM5 LAT2 LATS2 LCN2 LDHB LGALS1 LGALS3 LILRB5 LIMD2 LMO2 LPIN2 LRP5 LRRFIP1 LSM2 LUC7L3 LUZP1 LYZ MAP3K2 MAPK1 MAZ MDH1 ME1 MED25 MED28 MED29 MEF2A MEPCE MIA3 MMP9 MNDA MOB1A MRPL14 MRPL24 MRPL50 MS4A14 MS4A4A MS4A7 MSMB MSR1 MT-ATP6 MT-CO1 MT-CO2 MT-CO3 MT-CYB MT-ND1 MT-ND2 MT-ND4 MT-ND5 MTHFD1 MTPN MUC1 MUC5AC MUCL3 MXD4 MYDGF MYH9 MYL12B MYO1G NAA20 NABP1 NACA NARS1 NBL1 NCBP1 NCF1 NCF4 NDRG1 NDUFA1 NDUFA11 NDUFA12 NDUFA13 NDUFB3 NDUFC1 NDUFC2 NDUFV1 NEK6 NEMF NFKBIA NIBAN2 NISCH NOTCH1 NR4A1 NR4A2 NSA2 NT5DC2 NUCKS1 NUP214 NUPR1 OGT OLFML3 OPN3 OSCAR P2RY14 PALD1 PAQR8 PBRM1 PCBD1 PDCD10 PDCD4 PDE4B PDIA6 PDK4 PEBP1 PEPD PET100 PGC PHB2 PI4KB PIAS2 PICALM PID1 PIK3CB PINK1 PLBD1 PLBD2 PLD3 PLEC PLEKHM2 PLEKHO2 PLP2 PLTP PLXNA1 PNISR POLR2G PPIA PPM1M PPP1R35 PPP1R9B PPP2R5C PPP4R2 PREB PRELID1 PRKACA PRKCA PRKCB PRNP PROCR PSCA PSMB9 PSMC3 PSMF1 PTAFR PTBP3 PTEN QPRT QSOX1 R3HDM1 RAB11FIP1 RAB31 RAB3IL1 RABAC1 RANBP2 RB1 RBM8A RBMS2 RCBTB2 RGS2 RHOB RHOBTB3 RHOU RNF10 RNF181 RNF19B RNH1 RNPEPL1 RPL13 RPL21 RPL28 RPL31 RPL36AL RPL37A RPL5 RPS10 RPS2 RPS27 RPS29 RPS4X RPS4Y1 RPSA RSL24D1 S100A10 S100A11 S100A13 S100A4 S100A6 S100A9 S100B S100P SAFB2 SCD SCIMP SDF2 SEC31A SERF2 SERINC1 SERPINA1 SERPINF1 SF3B4 SGK1 SGK3 SH3BP2 SH3GLB1 SHE SIAH2 SIGLEC1 SKAP2 SKIC3 SLAMF7 SLC1A3 SLC25A11 SLC25A3 SLC31A2 SLC39A1 SLC39A7 SLC40A1 SLC61A1 SLC7A8 SLC8B1 SLC9D1 SMIM10L1 SMU1 SNAP23 SNN SNX1 SNX18 SNX27 SNX6 SOD1 SORL1 SPEN SRGN SRPK2 SRSF2 ST14 ST3GAL5 STAB1 STAT3 STK38 STX3 SULF2 SULT1C2 SUN2 TAF12 TALDO1 TAX1BP3 TBC1D4 TCF4 TDRKH TENT2 TFF1 TFF2 TGFBI THAP12 TIMP1 TLE5 TLR8 TMC8 TMEM109 TMEM123 TMEM147 TMEM219 TMEM259 TMEM268 TMEM273 TMEM70 TMIGD3 TMSB4X TMX4 TNRC6A TNS3 TOMM20 TPSB2 TRIM22 TRIM38 TRIM8 TRIOBP TRNT1 TRPV2 TSPAN15 TSPAN4 TTC19 TTC7A TUBB6 TWF1 TXN TXNIP UBA1 UBB UBE2B UBL5 UBXN11 UNC5B USP7 VAMP7 VAT1 VCAM1 VIM VIRMA VKORC1 VMP1 VPS13C VSIG4 WDR11 WDR82 WIPF2 YBX1 YWHAG ZBTB38 ZBTB4 ZBTB7A ZC3H6 ZC3H7B ZEB2 ZFAND3 ZFP36 ZFP36L1 ZHX1 ZNF207 ZNF267 ZNF518A ZNF638 ZNHIT6 ZYG11B ZYX ZZEF1

Column: 13046_2024_3245_MOESM6_ESM.xlsx-FOLR2_macrophage_IIM_VS_CIM-gene_id
Genes (395): A2M ACP1 ADISSP ADM AGR2 AKR1B1 ALDH2 ALOX5 ALOX5AP AMD1 ANAPC13 ANKH ANKRD36C ANO6 ANXA1 ANXA2 ANXA7 AP1B1 AP2A2 APOE APOL6 ARF1 ARFIP1 ARL4C ARPC2 ARRDC2 ASAH1 ASAP2 ATF3 ATP2A2 B2M BANF1 BLOC1S1 BLVRA BLVRB BORCS7 BST2 BTG1 BTK BUD31 C2 CAMK1 CAPG CARD9 CCL13 CCL2 CCL3 CCL4 CCL4L2 CD14 CD163 CD209 CD300C CD36 CD4 CD44 CD55 CD81 CD9 CD93 CDK4 CEP104 CHMP3 CIAO2A CKLF CLEC10A CLEC7A CLIP2 CLSTN1 CMIP CMTM3 CNPY3 COLEC12 CPED1 CREG1 CREM CRYL1 CSRNP1 CSTA CTBP2 CTSC CTSD CTSL CXCL1 CXCL12 CXCL2 CXCL8 CXCL9 CYBC1 CYSLTR1 DCTN1 DDX21 DDX3Y DHRS7 DNAJB2 DNASE1L1 DOK1 DPP7 EEF1A1 EGFL7 EHBP1L1 EIF1AX EIF5A ELOA EML4 EPAS1 EPB41L3 EPHX1 ERAP1 ERAP2 ERBIN ESCO1 ESF1 ETS2 EXOSC10 EXOSC6 F13A1 FABP1 FAM20A FBXO11 FCGR1A FCGR2B FCGR2C FCGR3A FCGRT FMR1 FOLR2 FOS FPR3 FUCA1 GAST GBP5 GIGYF2 GLMP GNAQ GNAS GNS GOLM1 GOLM2 GPNMB GPR183 GPX2 GRAMD4 GSAP GSDMA GSTM4 GYPC HCLS1 HDAC1 HIF1A HIGD1A HLA-A HLA-DPA1 HLA-DQA2 HLA-DQB1 HLA-DRB1 HLTF HNRNPA3 HPF1 HRH1 HSDL2 HSP90AA1 HSP90AB1 HTR2B IER5 IGF1 IL10RA IL1B IL2RA IL2RG IL32 IL7R IRAK4 ITGB7 JAML JCHAIN JUN KAT7 KIF16B KLF13 KLF6 KRT10 LAPTM4A LATS2 LGALS1 LGALS2 LGALS3BP LGMN LILRB5 LIPA LMAN1 LMO2 LSP1 LST1 LUZP1 LY86 LYZ MAN1A1 MAP3K1 MAP3K3 MAPKAPK2 MCM5 MED25 MED4 MFSD11 MGAT1 MMP12 MMP9 MNDA MPP1 MRC1 MRPL55 MS4A4A MS4A7 MSMB MSR1 MUC1 MUC5AC MUC6 MUCL3 MYL6 MYO1G NAA20 NAA38 NAXE NBN NCEH1 NCF1 NDUFB2 NDUFS6 NEDD8 NEK6 NEMF NFAM1 NFE2L2 NFKBIA NFKBIZ NICOL1 NINJ1 NOP53 NUPR1 OGFRL1 OSCAR P4HB PABPN1 PALLD PDCD11 PDCD4 PDGFC PGC PHB2 PHPT1 PI4K2A PIGF PIK3IP1 PLA2G7 PLAAT3 PLEKHG5 PLP2 PLSCR1 PNN POLE4 POU2F2 PPP1R14B PPP1R15A PPP1R2 PRMT1 PSAP PSMA7 PSMB9 PUM2 R3HDM1 RAP2B RASGRP4 RB1 RBM8A RCN3 REG4 RGS1 RHOBTB3 RNASE1 RNF166 RNF181 RPL18A RPL23A RPL26 RPL28 RPL34 RPL36AL RPL5 RPS18 RPS19 RPS26 RPS28 RPS4X RPS4Y1 RPS5 RYK S100A10 S100A4 S100B SAP18 SDC3 SDF4 SEC11A SEC14L1 SEC24D SELENOP SEMA4A SERPINA1 SERPING1 SF3A3 SF3B4 SH2B3 SH3BGRL3 SH3BP1 SHTN1 SIGLEC1 SIGLEC10 SIRPA SKP1 SLAIN2 SLC12A5 SLC1A3 SLC2A8 SLC31A1 SLC61A1 SLCO2B1 SLK SMC1A SMCO4 SNN SNX6 SOCS3 SOD1 SOX4 SPINT2 SRGN ST14 STAB1 STARD8 STK24 STMN1 SUCO SUMF2 SURF1 TALDO1 TAPBP TAX1BP3 TBC1D14 TBC1D15 TFF2 TINF2 TK2 TMCO1 TNF TNFAIP2 TNFAIP3 TNFRSF14 TNFRSF1B TNFRSF25 TNRC6B TOB2 TOMM20 TOX4 TPP1 TPRA1 TRIOBP TRIP12 TRIP6 TRIR TSPAN4 TTYH3 TUBA1A TUBA1B TUBB2A TXN UBR2 UBR5 VAMP5 VCAM1 VCP VIM VPS29 VSIG4 VSIR WAPL WDR45 WDR45B WIPF2 XBP1 YBX1 YWHAB YWHAH ZYG11B
